Paper: PMC11627375 (part 1 of 3)
Gene lists read by software from the paper's tables and supplementary files (Rummagene). Names were converted to human gene symbols, whatever the organism studied; row order is not kept.

Column: pgen.1011490.s008.xlsx-S3_Table-ensgID; pgen.1011490.s008.xlsx-S3_Table-Gene_symbol
Genes (19): ABHD8, ANKLE1, ATM, CASP8, CCDC170, CHEK2, FLACC1, MDM4, MLLT10, PAX9, PEX14, POGLUT3, PRC1, RCCD1, SKAP1, SNIP1, TCF7L2, TERT, TET2

Column: pgen.1011490.s009.xlsx-S4_Table-Gene_symbol
Genes (83): ABHD8, ACOXL, ADAP2, ANKLE1, ANO8, ARMC3, ATF7IP, ATM, C11orf65, C22orf31, CASP8, CCDC170, CCND1, CENPS, CENPS-CORT, CHEK2, CKS1B, COPZ2, CSF3R, DNAJC1, ETNK2, FGFR2, FLACC1, GATC, GNL2, GOLT1A, GTPBP3, HNF1B, HOXB1, HOXB2, HOXB3, HOXB4, HOXB5, HOXB6, HOXB7, HOXB8, HOXB9, INPP5B, KISS1, LRRN2, MANEAL, MASP2, MDM4, MLLT10, MRPL34, MVB12A, MYC, MYEOV, NFASC, NFE2L1, NOP58, NWD1, PAX9, PEX14, PIK3C2B, PLA2G1B, PLEKHA6, PLS1, POGLUT3, POU5F1B, PPA2, PPP1R15B, PRC1, PRR15L, RAD51B, RCCD1, REN, SGSM3, SHC1, SKAP1, SLC25A21, SLC6A19, SNIP1, SNRPE, TCF7L2, TEFM, TERT, TET2, TRIAP1, TTC28, VGLL3, VPS33B, ZBTB38

Column: pgen.1011490.s010.xlsx-S5_Table-Gene_symbol
Genes (54): ABHD8, ANKLE1, ATF7IP, ATM, C11orf65, C22orf31, CASP8, CCDC170, CCND1, CHEK2, DNAJC1, ETNK2, FGFR2, GATC, HNF1B, HOXB1, HOXB2, HOXB3, HOXB4, HOXB5, HOXB6, HOXB7, HOXB8, HOXB9, KISS1, LRRN2, MDM4, MLLT10, MRPL34, MYC, MYEOV, NFASC, NWD1, PAX9, PEX14, PIK3C2B, PLA2G1B, PLEKHA6, POGLUT3, POU5F1B, PPP1R15B, PRC1, RAD51B, RCCD1, REN, SKAP1, SLC6A19, TCF7L2, TERT, TET2, TRIAP1, TTC28, VPS33B, ZBTB38

Column: pgen.1011490.s011.xlsx-S6_Table-ensgID
Genes (1428): ABCB5, ABCC3, ABHD15, ABHD8, ABI3, ABITRAM, ABLIM1, ACADS, ACADSB, ACAT1, ACO2, ACOXL, ACP7, ACSF2, ACSL5, ACTL7A, ACTL7B, ACTN1, ACTN4, ADAM15, ADAMTSL4, ADAP2, ADAR, ADIPOR1, ADORA1, ADRB1, ADSL, AFAP1L2, AGTRAP, AHRR, AIMP1, AIRIM, AKAP12, AKIRIN1, AKT2, ALDH3B1, ALDH3B2, ALKBH8, ALS2, ANAPC1, ANAPC5, ANGPTL7, ANKLE1, ANKRD13B, ANKRD40, ANKRD63, ANO1, ANO8, ANO9, ANP32E, ANPEP, ANXA2R, ANXA9, AOX1, AP1B1, AP1M1, AP2A2, AP3S2, APH1A, APOBEC3B, APOBEC3C, APOBEC3D, APOBEC3H, AQP10, ARG2, ARHGDIB, ARHGEF2, ARHGEF38, ARL5C, ARMC3, ARMS2, ARNT, ARPIN, ARPIN-AP3S2, ARRDC2, ART1, ART4, ART5, ASCC2, ASCL2, ASH1L, ATAD5, ATE1, ATF4, ATF7IP, ATM, ATP1B3, ATP2B4, ATP5MC1, ATP6V1D, ATP8B2, ATR, B3GNT3, B3GNT4, B4GALNT4, BABAM1, BAG3, BAHD1, BAK1, BCAN, BCL2L11, BCL7A, BET1L, BGLAP, BICDL1, BLACAT1, BLM, BLMH, BLVRB, BMAL2, BMF, BMI1, BMPR2, BOLA1, BRD9, BRMS1L, BRSK2, BST2, BTBD16, BTG2, BUB1B, BZW1, C10orf120, C10orf67, C11orf21, C11orf24, C11orf65, C11orf87, C12orf43, C12orf60, C15orf62, C17orf75, C19orf33, C19orf44, C19orf47, C1orf122, C1orf167, C1orf54, C1orf56, C22orf31, C2CD4D, C3orf38, C5orf34, C5orf58, CA14, CABP1, CABP7, CACNA1G, CACNA1I, CACNB1, CALCOCO2, CALR3, CAMKK2, CAPN12, CASP10, CASP7, CASP8, CASZ1, CATSPERG, CATSPERT, CBX1, CBX6, CBX7, CBY1, CCDC117, CCDC124, CCDC134, CCDC170, CCDC186, CCDC194, CCDC32, CCDC60, CCDC91, CCDC9B, CCER2, CCL28, CCND1, CCNP, CCT3, CD151, CD81, CDC27, CDC42SE1, CDCA7, CDCA7L, CDCA8, CDK15, CDK18, CDK5R1, CDK5RAP3, CDKAL1, CDKN2A, CDKN2B, CELF3, CEND1, CENPM, CENPS, CENPS-CORT, CERS2, CFAP141, CFAP251, CFAP73, CFLAR, CGGBP1, CGN, CHAC1, CHAD, CHADL, CHCHD5, CHEK2, CHERP, CHI3L1, CHID1, CHKA, CHMP2B, CHP1, CHRNA1, CHRNA10, CHRNB2, CHST14, CHTOP, CIART, CIB1, CIB3, CIMAP1A, CIROZ, CIRSR, CIST1, CIT, CKS1B, CLC, CLCA1, CLCA2, CLCA4, CLCN6, CLEC14A, CLIP1, CLK1, CLSTN1, CLSTN2, CNKSR3, CNTN2, COL1A1, COL8A2, COLGALT1, COMMD3, COMMD3-BMI1, COMP, COPRS, COPZ2, COQ5, COQ8B, CORO6, COX6A1, CPAMD8, CPD, CPT1A, CRABP2, CRACR2B, CRCT1, CREB3L4, CRLF1, CRLF3, CRTC1, CRTC2, CRTC3, CSF3R, CTNNAL1, CTNNBIP1, CTSD, CTSK, CTSS, CTTN, CTXND2, CUL5, CWF19L2, CXXC4, CYB5R1, CYBRD1, CYP4F11, CYP4F2, CYP4F3, CYP4F8, CYRIB, DACH1, DAP3, DCAF17, DCAF5, DCLRE1A, DCPH1, DCST1, DCST2, DDA1, DDX10, DDX47, DDX54, DEAF1, DENND4B, DESI1, DFFA, DIABLO, DIS3, DISP2, DISP3, DLL3, DLL4, DLX1, DLX2, DLX3, DLX4, DMBT1, DMC1, DMRTA1, DNAH11, DNAJB7, DNAJC1, DNAJC17, DNAL4, DNALI1, DOCK2, DPF1, DPM3, DRAXIN, DRC10, DSTYK, DTX1, DYNC1I2, DYNLL1, DYRK1B, E2F3, ECH1, ECM1, EFCAB13, EFCAB5, EFNA1, EFNA3, EFNA4, EFNA4-EFNA3, EHD4, EID2, EID2B, EIF2AK4, EIF2S1, EIF3K, ELK4, ELL, ELMOD1, ELP1, EME1, EMID1, EMP1, ENSA, ENTHD1, EP300, EPB41L4B, EPHA10, EPN3, EPS15L1, EPS8L2, ERGIC2, ERH, ERICH2, ERP27, ESR1, ETNK2, EVA1B, EVI2A, EVI2B, EWSR1, EXD1, EXD2, EXOC3, EXOSC10, EXPH5, F2RL3, FADD, FAM117A, FAM117B, FAM227A, FAM234B, FAM32A, FAR2, FBL, FBLL1, FBLN7, FBXO17, FBXO2, FBXO21, FBXO27, FBXO44, FBXO47, FBXO5, FBXO6, FBXW8, FCGBP, FCHO1, FDPS, FERD3L, FES, FGF10, FGF18, FGF19, FGF3, FGF4, FGFR1OP2, FGFR2, FHIP2A, FHL3, FKBP8, FLACC1, FLAD1, FMOD, FOCAD, FOXA1, FOXI1, FRRS1L, FSIP1, FTCDNL1, FURIN, FZD7, GABPB2, GAD1, GAL, GALNT16, GARIN2, GAS2L1, GATAD2B, GATC, GATD1, GBP1, GBP2, GBP3, GBP4, GBP5, GBP6, GBP7, GCHFR, GCN1, GDF15, GDPGP1, GGN, GIP, GIT1, GJA9, GK5, GLMP, GMFG, GNGT2, GNL2, GOLPH3L, GOLT1A, GON4L, GORASP2, GOSR1, GOSR2, GPAM, GPATCH4, GPNMB, GPR155, GPR157, GPR176, GPRC5A, GRAP2, GRIK3, GRIN2B, GRK7, GRM4, GSG1, GSTCD, GTF2B, GTPBP1, GTPBP3, GUCY1A2, GUCY2C, H1-5, H2AC11, H2AC12, H2AC13, H2AC14, H2AC15, H2AC16, H2AC17, H2AC20, H2AC21, H2AJ, H2BC11, H2BC12, H2BC13, H2BC14, H2BC15, H2BC17, H2BC21, H3C10, H3C11, H3C12, H4C11, H4C12, H4C13, H4C16, H6PD, HABP2, HACD4, HAPLN2, HAT1, HAUS8, HAX1, HCN1, HDDC3, HDGFL1, HEBP1, HIPK4, HMGA1, HMGCS1, HNF1A, HNRNPL, HORMAD1, HORMAD2, HOXB1, HOXB13, HOXB2, HOXB3, HOXB4, HOXB5, HOXB6, HOXB7, HOXB8, HOXB9, HPD, HRK, HS2ST1, HSCB, HSH2D, HSPB8, HTRA1, HYCC1, HYCC2, ID4, IDH2, IFI30, IFITM1, IFITM10, IFITM2, IFITM3, IFITM5, IFNA1, IFNA13, IFNA2, IFNA5, IFNA8, IFNB1, IFNE, IFNL1, IFNL2, IFNL3, IFNL4, IFNW1, IGF2, IGF2BP1, IGF2BP3, IGHMBP2, IKZF5, IL12RB1, IL31, IL6, IL6R, ILF2, INAFM2, INO80, INPP5B, INPP5F, INS, INS-IGF2, INSL3, INSM2, INSYN2B, INTS12, INTS13, IP6K3, IPCEF1, IQCN, IQGAP1, IQGAP3, IRX2, IRX4, ISYNA1, ITGA3, ITGA6, ITGB3, ITGB8, ITPKA, ITPKC, ITPR2, ITPR3, IVD, IVL, IYD, JAK3, JMJD7, JMJD7-PLA2G4B, JOSD1, JTB, JUND, KAT7, KCNIP1, KCNK6, KCNMB1, KCNN1, KCNN3, KCNQ1, KCTD18, KDM2B, KDM5B, KHDC4, KIAA1217, KIAA2012, KIAA2013, KIF1B, KIF7, KISS1, KLF2, KLF4, KLF5, KLHDC8A, KLHL12, KLHL26, KLHL42, KLHL7, KLHL9, KMT5B, KNL1, KNSTRN, KPLCE, KPNB1, KPRP, KREMEN1, KRTCAP2, KXD1, KYAT3, L3MBTL2, LAMTOR2, LASP1, LAX1, LCE1A, LCE1B, LCE1C, LCE1D, LCE1E, LCE1F, LCE2A, LCE2C, LCE2D, LCE3A, LCE3B, LCE3C, LCE3D, LCE3E, LCE4A, LCE5A, LCE6A, LCP2, LELP1, LEMD1, LEMD2, LENEP, LEUTX, LGALS16, LGALS7, LGALS7B, LHX5, LINGO4, LMNA, LMO4, LOC128031834, LOC128071547, LOC128125816, LORICRIN, LPCAT1, LRATD2, LRFN1, LRP5, LRRC14B, LRRC25, LRRC37B, LRRC43, LRRC46, LRRC59, LRRN2, LSM10, LSM4, LSP1, LTAP1, LTBP4, LTK, LTO1, LUC7L3, LYSMD1, LZIC, MACC1, MACF1, MAD2L2, MAIP1, MALL, MALSU1, MAN2A2, MANEAL, MANSC4, MAP1LC3B2, MAP1S, MAP3K10, MAP3K20, MAP4K1, MAP7D1, MAPKBP1, MASP2, MAST3, MBIP, MBOAT1, MCHR1, MCL1, MCMBP, MDM4, MEAF6, MED13L, MED21, MED26, MED29, MEF2D, MEI1, MERTK, MESP1, MESP2, METAP1D, METTL8, MEX3A, MFN2, MGA, MGAT3, MGP, MIEF1, MINDY1, MIPOL1, MIURF, MLEC, MLLT10, MLLT11, MLLT3, MLN, MLXIP, MN1, MNMIP1, MORN3, MPP4, MPV17L2, MRGPRD, MRGPRF, MRGPRG, MRPL10, MRPL21, MRPL23, MRPL27, MRPL34, MRPL36, MRPL9, MRPS12, MRPS15, MRPS21, MRPS30, MRPS35, MRTFA, MSI1, MSRB2, MSTO1, MTAP, MTF1, MTHFD1L, MTHFR, MTMR11, MTMR3, MTOR, MTRF1L, MTX1, MUC1, MUC5B, MVB12A, MYBPH, MYC, MYCBP, MYCBPAP, MYCT1, MYEOV, MYL4, MYO1D, MYO3B, MYO9B, MYOG, NAXE, NCCRP1, NDUFAF1, NDUFB3, NDUFS5, NDUFS6, NDUFS8, NEBL, NEFH, NES, NF1, NF2, NFASC, NFE2L1, NFKBIA, NFKBIB, NGFR, NGRN, NHLRC2, NIBAN3, NIF3L1, NIM1K, NIPSNAP1, NKAPL, NKX2-1, NKX2-8, NLRP6, NMNAT1, NNT, NOP58, NPAT, NPM1, NPNT, NPPA, NPPB, NPR1, NPTXR, NR2F6, NRAP, NSMCE4A, NSRP1, NUAK2, NUCKS1, NUDT3, NUMBL, NUP210L, NUP42, NUSAP1, NWD1, NXNL1, NXPH3, OAS2, OAS3, OASL, OAZ3, OCEL1, ODF2L, OIP5, OLA1, OMG, OPRM1, OPTC, OR10H1, OR10H2, OR10H3, OR10H4, OR10H5, OR2B2, OR2B6, ORAI1, ORC2, OSBPL5, OSBPL7, OSCP1, OTUD1, OTUD7B, OVCH1, P2RX4, P2RX7, PAF1, PAIP1, PAK4, PALS1, PANK3, PANO1, PAQR6, PAX9, PBXIP1, PCOLCE2, PDE4C, PDE6H, PDGFB, PDK1, PDK2, PEX11A, PEX14, PGBD1, PGD, PGGHG, PGLS, PGLYRP3, PGLYRP4, PGPEP1, PHB1, PHF5A, PHGR1, PHOSPHO1, PI4KB, PIBF1, PIDD1, PIGH, PIK3C2B, PIK3CD, PIK3R2, PIP4K2A, PIP5K1A, PKN2, PKP3, PLA2G1B, PLA2G4B, PLA2G4D, PLA2G4E, PLBD1, PLBD2, PLCB2, PLD3, PLEK2, PLEKHA1, PLEKHA6, PLEKHD1, PLEKHG2, PLEKHG4B, PLEKHH1, PLEKHO1, PLEKHS1, PLIN1, PLOD1, PLPP4, PLS1, PLVAP, PLXDC1, PM20D1, PMF1, PMF1-BGLAP, PMM1, PMVK, PNPLA2, PNPO, POGLUT3, POGZ, POLR1B, POLR1F, POLR2L, POLR3H, POM121L2, POP5, POU1F1, POU3F1, PPA2, PPFIA1, PPFIA4, PPFIBP1, PPIL3, PPP1R12B, PPP1R14A, PPP1R14C, PPP1R14D, PPP1R15B, PPP1R9B, PPP6R3, PRAC1, PRAC2, PRC1, PRELP, PRKAB1, PRPF3, PRR15L, PRR33, PRR9, PRSS16, PRUNE1, PRX, PSMA6, PSMB4, PSMC4, PSMD11, PSMD13, PSMD4, PSMD8, PSMD9, PSTK, PTDSS2, PTF1A, PTHLH, PTPN3, PTPRO, PXN, PXYLP1, PYGO2, RAB11FIP4, RAB13, RAB25, RAB29, RAB35, RAB39A, RAB3A, RAB8A, RABIF, RAD23B, RAD51, RAD51B, RALGAPA1, RANBP17, RANGAP1, RAPGEF5, RARS1, RASA2, RASAL1, RASGRP1, RASGRP4, RASL10A, RBBP5, RBM19, RBMXL1, RBP7, RBX1, RCCD1, RDH11, RDH12, REN, REP15, RERG, REX1BD, RFPL1, RFX5, RGS17, RHBDD3, RHBDL2, RHBDL3, RHBG, RHOF, RHOT1, RHOV, RIC8A, RIIAD1, RINL, RIT1, RITA1, RMDN3, RMND1, RNF10, RNF135, RNF34, RNF7, RNFT2, RORC, RPAP1, RPL18A, RPL19, RPL23, RPL3, RPLP0, RPRD2, RPRML, RPS10, RPS10-NUDT3, RPS16, RPS19BP1, RPS27, RPTN, RPUSD2, RRAGC, RSAD1, RSPO1, RUSC1, RXFP4, RYR1, S100A1, S100A10, S100A11, S100A12, S100A13, S100A14, S100A16, S100A2, S100A3, S100A4, S100A5, S100A6, S100A7, S100A7A, S100A8, S100A9, SACK1F, SAMD14, SAMD4B, SARS2, SCGB1C1, SCRN2, SCRN3, SDS, SDSL, SEC23IP, SELENBP1, SELENOF, SEMA4A, SEMA4B, SEMA6C, SEPTIN10, SEPTIN3, SERTAD1, SERTAD3, SETD1B, SETDB1, SF3A3, SF3B4, SGCA, SGO2, SGSM3, SH3GLB1, SHANK2, SHC1, SHE, SHISA8, SHKBP1, SIGIRR, SIN3B, SIPA1L3, SIRT2, SIRT3, SIRT4, SKAP1, SKIDA1, SLC10A1, SLC25A12, SLC25A17, SLC25A21, SLC25A22, SLC25A33, SLC25A36, SLC25A44, SLC26A9, SLC27A1, SLC2A7, SLC35B1, SLC35E1, SLC35F2, SLC39A1, SLC39A9, SLC41A1, SLC45A3, SLC50A1, SLC5A5, SLC60A1, SLC6A18, SLC6A19, SLC6A4, SLC8B1, SLCO3A1, SLIT3, SLN, SMCO2, SMCO3, SMCP, SMG5, SMIM29, SMIM7, SMOC1, SNAPIN, SNF8, SNIP1, SNRPE, SNU13, SNX11, SNX27, SOWAHC, SOX13, SOX4, SP2, SP3, SP4, SP5, SP6, SP8, SP9, SPACA3, SPAG6, SPATA20, SPATS2L, SPDL1, SPINT1, SPINT2, SPOP, SPPL3, SPRED3, SPRING1, SPRR1B, SPRR2D, SPRR2F, SPRR2G, SPRR3, SPRR4, SPRR5, SPSB1, SPSB4, SPTBN4, SPTBN5, SREBF2, SRM, SRP14, SRRM4, SRSF5, SRSF9, SSBP4, SSH2, SSR2, SSTR1, ST13, ST8SIA2, STAC2, STK38L, STK40, STRADB, SUMO1, SUN2, SUPT5H, SUSD6, SUZ12, SV2A, SV2B, SYCN, SYNE1, SYNGR1, SYT11, SYT2, SYT8, TAB1, TAC4, TACC2, TACR3, TALDO1, TAOK1, TARDBP, TARS2, TBCK, TBKBP1, TBX21, TBX3, TBX5, TCF7L2, TCHH, TCHHL1, TCIRG1, TDRD1, TDRD10, TDRKH, TECTB, TEF, TEFM, TERT, TESC, TESMIN, TET2, TFDP2, TH, THBS1, THBS3, THEM4, THEM5, THOC5, THRAP3, TIAL1, TICRR, TIPE2, TLK1, TLX3, TM7SF3, TMCC2, TMEM120B, TMEM183A, TMEM196, TMEM201, TMEM221, TMEM229B, TMEM233, TMEM237, TMEM245, TMEM267, TMEM38A, TMEM59L, TMEM79, TMEM80, TMEM81, TMEM92, TMEM98, TMIGD1, TMOD4, TNFRSF13C, TNNI2, TNNT3, TNRC6B, TOB2, TOLLIP, TOMM22, TOMM7, TP53I13, TPCN1, TPCN2, TPM3, TPM4, TRAK2, TRAPPC3, TRIAP1, TRIB1, TRIM42, TRIM46, TRIP13, TRPC1, TRPM5, TSACC, TSLIG3C, TSPAN32, TSPAN4, TSSC4, TTC24, TTC9B, TTL, TTLL13, TTLL6, TUFT1, TWIST1, TYRO3, TYW5, UBA52, UBAP2L, UBE2Q1, UBE2T, UBE2Z, UBE4B, UBIAD1, UBQLN4, UNC119B, UNC13A, UNC45A, UNC93B1, UQCC2, UQCR10, USE1, USHBP1, UTP11, UTP6, VGLL3, VIP, VPS18, VPS33A, VPS33B, VPS45, VPS72, VTI1A, VTI1B, VWA2, WBP11, WBP2NL, WDR11, WDR87, WDR93, WFIKKN2, WIPF1, WWC1, XBP1, XPNPEP3, XRCC6, XRN1, XYLT2, YIF1B, YRDC, YY1AP1, ZBED6, ZBTB2, ZBTB35, ZBTB7B, ZC3H11A, ZC3H12A, ZC3H6, ZC3H7B, ZC3H8, ZDHHC11, ZDHHC6, ZFP30, ZFP36, ZFP36L1, ZFYVE19, ZFYVE26, ZKSCAN3, ZKSCAN4, ZKSCAN8, ZMAT5, ZNF165, ZNF184, ZNF195, ZNF207, ZNF345, ZNF383, ZNF391, ZNF420, ZNF462, ZNF527, ZNF540, ZNF568, ZNF569, ZNF570, ZNF571, ZNF573, ZNF585A, ZNF585B, ZNF654, ZNF687, ZNF710, ZNF774, ZNF780A, ZNF780B, ZNF790, ZNF793, ZNF829, ZNF850, ZNF875, ZNRF3, ZSCAN12, ZSCAN16, ZSCAN23, ZSCAN26, ZSCAN31, ZSCAN9

Column: pgen.1011490.s011.xlsx-S6_Table-Gene_symbol
Genes (1424): ABCB5, ABCC3, ABHD15, ABHD8, ABI3, ABITRAM, ABLIM1, ACADS, ACADSB, ACAT1, ACO2, ACOXL, ACP7, ACSF2, ACSL5, ACTL7A, ACTL7B, ACTN1, ACTN4, ADAM15, ADAMTSL4, ADAP2, ADAR, ADIPOR1, ADORA1, ADRB1, ADSL, AFAP1L2, AGTRAP, AHRR, AIMP1, AIRIM, AKAP12, AKIRIN1, AKT2, ALDH3B1, ALDH3B2, ALKBH8, ALS2, ANAPC1, ANAPC5, ANGPTL7, ANKLE1, ANKRD13B, ANKRD40, ANKRD63, ANO1, ANO8, ANO9, ANP32E, ANPEP, ANXA2R, ANXA9, AOX1, AP1B1, AP1M1, AP2A2, AP3S2, APH1A, APOBEC3B, APOBEC3C, APOBEC3D, APOBEC3H, AQP10, ARG2, ARHGDIB, ARHGEF2, ARHGEF38, ARL5C, ARMC3, ARMS2, ARNT, ARPIN, ARPIN-AP3S2, ARRDC2, ART1, ART4, ART5, ASCC2, ASCL2, ASH1L, ATAD5, ATE1, ATF4, ATF7IP, ATM, ATP1B3, ATP2B4, ATP5MC1, ATP6V1D, ATP8B2, ATR, B3GNT3, B3GNT4, B4GALNT4, BABAM1, BAG3, BAHD1, BAK1, BCAN, BCL2L11, BCL7A, BET1L, BGLAP, BICDL1, BLACAT1, BLM, BLMH, BLVRB, BMAL2, BMF, BMI1, BMPR2, BOLA1, BRD9, BRMS1L, BRSK2, BST2, BTBD16, BTG2, BUB1B, BZW1, C10orf120, C10orf67, C11orf21, C11orf24, C11orf65, C11orf87, C12orf43, C12orf60, C15orf62, C17orf75, C19orf33, C19orf44, C19orf47, C1orf122, C1orf167, C1orf54, C1orf56, C22orf31, C2CD4D, C3orf38, C5orf34, C5orf58, CA14, CABP1, CABP7, CACNA1G, CACNA1I, CACNB1, CALCOCO2, CALR3, CAMKK2, CAPN12, CASP10, CASP7, CASP8, CASZ1, CATSPERG, CATSPERT, CBX1, CBX6, CBX7, CBY1, CCDC117, CCDC124, CCDC134, CCDC170, CCDC186, CCDC194, CCDC32, CCDC60, CCDC91, CCDC9B, CCER2, CCL28, CCND1, CCNP, CCT3, CD151, CD81, CDC27, CDC42SE1, CDCA7, CDCA7L, CDCA8, CDK15, CDK18, CDK5R1, CDK5RAP3, CDKAL1, CDKN2A, CDKN2B, CELF3, CEND1, CENPM, CENPS, CENPS-CORT, CERS2, CFAP141, CFAP251, CFAP73, CFLAR, CGGBP1, CGN, CHAC1, CHAD, CHADL, CHCHD5, CHEK2, CHERP, CHI3L1, CHID1, CHKA, CHMP2B, CHP1, CHRNA1, CHRNA10, CHRNB2, CHST14, CHTOP, CIART, CIB1, CIB3, CIMAP1A, CIROZ, CIRSR, CIT, CKS1B, CLC, CLCA1, CLCA2, CLCA4, CLCN6, CLEC14A, CLIP1, CLK1, CLSTN1, CLSTN2, CNKSR3, CNTN2, COL1A1, COL8A2, COLGALT1, COMMD3, COMMD3-BMI1, COMP, COPRS, COPZ2, COQ5, COQ8B, CORO6, COX6A1, CPAMD8, CPD, CPT1A, CRABP2, CRACR2B, CRCT1, CREB3L4, CRLF1, CRLF3, CRTC1, CRTC2, CRTC3, CSF3R, CTNNAL1, CTNNBIP1, CTSD, CTSK, CTSS, CTTN, CTXND2, CUL5, CWF19L2, CXXC4, CYB5R1, CYBRD1, CYP4F11, CYP4F2, CYP4F3, CYP4F8, CYRIB, DACH1, DAP3, DCAF17, DCAF5, DCLRE1A, DCPH1, DCST1, DCST2, DDA1, DDX10, DDX47, DDX54, DEAF1, DENND4B, DESI1, DFFA, DIABLO, DIS3, DISP2, DISP3, DLL3, DLL4, DLX1, DLX2, DLX3, DLX4, DMBT1, DMC1, DMRTA1, DNAH11, DNAJB7, DNAJC1, DNAJC17, DNAL4, DNALI1, DOCK2, DPF1, DPM3, DRAXIN, DRC10, DSTYK, DTX1, DYNC1I2, DYNLL1, DYRK1B, E2F3, ECH1, ECM1, EFCAB13, EFCAB5, EFNA1, EFNA3, EFNA4, EHD4, EID2, EID2B, EIF2AK4, EIF2S1, EIF3K, ELK4, ELL, ELMOD1, ELP1, EME1, EMID1, EMP1, ENSA, ENTHD1, EP300, EPB41L4B, EPHA10, EPN3, EPS15L1, EPS8L2, ERGIC2, ERH, ERICH2, ERP27, ESR1, ETNK2, EVA1B, EVI2A, EVI2B, EWSR1, EXD1, EXD2, EXOC3, EXOSC10, EXPH5, F2RL3, FADD, FAM117A, FAM117B, FAM227A, FAM234B, FAM32A, FAR2, FBL, FBLL1, FBLN7, FBXO17, FBXO2, FBXO21, FBXO27, FBXO44, FBXO47, FBXO5, FBXO6, FBXW8, FCGBP, FCHO1, FDPS, FERD3L, FES, FGF10, FGF18, FGF19, FGF3, FGF4, FGFR1OP2, FGFR2, FHIP2A, FHL3, FKBP8, FLACC1, FLAD1, FMOD, FOCAD, FOXA1, FOXI1, FRRS1L, FSIP1, FTCDNL1, FURIN, FZD7, GABPB2, GAD1, GAL, GALNT16, GARIN2, GAS2L1, GATAD2B, GATC, GATD1, GBP1, GBP2, GBP3, GBP4, GBP5, GBP6, GBP7, GCHFR, GCN1, GDF15, GDPGP1, GGN, GIP, GIT1, GJA9, GK5, GLMP, GMFG, GNGT2, GNL2, GOLPH3L, GOLT1A, GON4L, GORASP2, GOSR1, GOSR2, GPAM, GPATCH4, GPNMB, GPR155, GPR157, GPR176, GPRC5A, GRAP2, GRIK3, GRIN2B, GRK7, GRM4, GSG1, GSTCD, GTF2B, GTPBP1, GTPBP3, GUCY1A2, GUCY2C, H1-5, H2AC11, H2AC12, H2AC13, H2AC14, H2AC15, H2AC16, H2AC17, H2AC18, H2AC19, H2AC20, H2AC21, H2AJ, H2BC11, H2BC12, H2BC13, H2BC14, H2BC15, H2BC17, H2BC21, H3C10, H3C11, H3C12, H4C11, H4C12, H4C13, H6PD, HABP2, HACD4, HAPLN2, HAT1, HAUS8, HAX1, HCN1, HDDC3, HDGFL1, HEBP1, HIPK4, HMGA1, HMGCS1, HNF1A, HNRNPL, HORMAD1, HORMAD2, HOXB1, HOXB13, HOXB2, HOXB3, HOXB4, HOXB5, HOXB6, HOXB7, HOXB8, HOXB9, HPD, HRK, HS2ST1, HSCB, HSH2D, HSPB8, HTRA1, HYCC1, HYCC2, ID4, IDH2, IFI30, IFITM1, IFITM10, IFITM2, IFITM3, IFITM5, IFNA1, IFNA13, IFNA2, IFNA5, IFNA8, IFNB1, IFNE, IFNL1, IFNL2, IFNL3, IFNL4, IFNW1, IGF2, IGF2BP1, IGF2BP3, IGHMBP2, IKZF5, IL12RB1, IL31, IL6, IL6R, ILF2, INAFM2, INO80, INPP5B, INPP5F, INS, INS-IGF2, INSL3, INSM2, INSYN2B, INTS12, INTS13, IP6K3, IPCEF1, IQCN, IQGAP1, IQGAP3, IRX2, IRX4, ISYNA1, ITGA3, ITGA6, ITGB3, ITGB8, ITPKA, ITPKC, ITPR2, ITPR3, IVD, IVL, IYD, JAK3, JMJD7, JMJD7-PLA2G4B, JOSD1, JTB, JUND, KAT7, KCNIP1, KCNK6, KCNMB1, KCNN1, KCNN3, KCNQ1, KCTD18, KDM2B, KDM5B, KHDC4, KIAA1217, KIAA2012, KIAA2013, KIF1B, KIF7, KISS1, KLF2, KLF4, KLF5, KLHDC8A, KLHL12, KLHL26, KLHL42, KLHL7, KLHL9, KMT5B, KNL1, KNSTRN, KPLCE, KPNB1, KPRP, KREMEN1, KRTCAP2, KXD1, KYAT3, L3MBTL2, LAMTOR2, LASP1, LAX1, LCE1A, LCE1B, LCE1C, LCE1D, LCE1E, LCE1F, LCE2A, LCE2C, LCE2D, LCE3A, LCE3B, LCE3C, LCE3D, LCE3E, LCE4A, LCE5A, LCE6A, LCP2, LELP1, LEMD1, LEMD2, LENEP, LEUTX, LGALS16, LGALS7, LGALS7B, LHX5, LINGO4, LMNA, LMO4, LORICRIN, LPCAT1, LRATD2, LRFN1, LRP5, LRRC14B, LRRC25, LRRC37B, LRRC43, LRRC46, LRRC59, LRRN2, LSM10, LSM4, LSP1, LTAP1, LTBP4, LTK, LTO1, LUC7L3, LYSMD1, LZIC, MACC1, MACF1, MAD2L2, MAIP1, MALL, MALSU1, MAN2A2, MANEAL, MANSC4, MAP1LC3B2, MAP1S, MAP3K10, MAP3K20, MAP4K1, MAP7D1, MAPKBP1, MASP2, MAST3, MBIP, MBOAT1, MCHR1, MCL1, MCMBP, MDM4, MEAF6, MED13L, MED21, MED26, MED29, MEF2D, MEI1, MERTK, MESP1, MESP2, METAP1D, METTL8, MEX3A, MFN2, MGA, MGAT3, MGP, MIEF1, MINDY1, MIPOL1, MLEC, MLLT10, MLLT11, MLLT3, MLN, MLXIP, MN1, MNMIP1, MORN3, MPP4, MPV17L2, MRGPRD, MRGPRF, MRGPRG, MRPL10, MRPL21, MRPL23, MRPL27, MRPL34, MRPL36, MRPL9, MRPS12, MRPS15, MRPS21, MRPS30, MRPS35, MRTFA, MSI1, MSRB2, MSTO1, MTAP, MTF1, MTHFD1L, MTHFR, MTMR11, MTMR3, MTOR, MTRF1L, MTX1, MUC1, MUC5B, MVB12A, MYBPH, MYC, MYCBP, MYCBPAP, MYCT1, MYEOV, MYL4, MYO1D, MYO3B, MYO9B, MYOG, NAXE, NCCRP1, NDUFAF1, NDUFB3, NDUFS5, NDUFS6, NDUFS8, NEBL, NEFH, NES, NF1, NF2, NFASC, NFE2L1, NFKBIA, NFKBIB, NGFR, NGRN, NHLRC2, NIBAN3, NIF3L1, NIM1K, NIPSNAP1, NKAPL, NKX2-1, NKX2-8, NLRP6, NMNAT1, NNT, NOP58, NPAT, NPM1, NPNT, NPPA, NPPB, NPR1, NPTXR, NR2F6, NRAP, NSMCE4A, NSRP1, NUAK2, NUCKS1, NUDT3, NUMBL, NUP210L, NUP42, NUSAP1, NWD1, NXNL1, NXPH3, OAS2, OAS3, OASL, OAZ3, OCEL1, ODF2L, OIP5, OLA1, OMG, OPRM1, OPTC, OR10H1, OR10H2, OR10H3, OR10H4, OR10H5, OR2B2, OR2B6, ORAI1, ORC2, OSBPL5, OSBPL7, OSCP1, OTUD1, OTUD7B, OVCH1, P2RX4, P2RX7, PAF1, PAIP1, PAK4, PAK6, PALS1, PANK3, PAQR6, PAX9, PBXIP1, PCOLCE2, PDE4C, PDE6H, PDGFB, PDK1, PDK2, PEX11A, PEX14, PGBD1, PGD, PGGHG, PGLS, PGLYRP3, PGLYRP4, PGPEP1, PHB1, PHF5A, PHGR1, PHOSPHO1, PI4KB, PIBF1, PIDD1, PIGH, PIK3C2B, PIK3CD, PIK3R2, PIP4K2A, PIP5K1A, PKN2, PKP3, PLA2G1B, PLA2G4B, PLA2G4D, PLA2G4E, PLBD1, PLBD2, PLCB2, PLD3, PLEK2, PLEKHA1, PLEKHA6, PLEKHD1, PLEKHG2, PLEKHG4B, PLEKHH1, PLEKHO1, PLEKHS1, PLIN1, PLOD1, PLPP4, PLS1, PLVAP, PLXDC1, PM20D1, PMF1, PMF1-BGLAP, PMM1, PMVK, PNPLA2, PNPO, POGLUT3, POGZ, POLR1B, POLR1F, POLR2L, POLR3H, POM121L2, POP5, POU1F1, POU3F1, PPA2, PPFIA1, PPFIA4, PPFIBP1, PPIL3, PPP1R12B, PPP1R14A, PPP1R14C, PPP1R14D, PPP1R15B, PPP1R9B, PPP6R3, PRAC1, PRAC2, PRC1, PRELP, PRKAB1, PRPF3, PRR15L, PRR33, PRR9, PRSS16, PRUNE1, PRX, PSMA6, PSMB4, PSMC4, PSMD11, PSMD13, PSMD4, PSMD8, PSMD9, PSTK, PTDSS2, PTF1A, PTHLH, PTPN3, PTPRO, PXN, PXYLP1, PYGO2, RAB11FIP4, RAB13, RAB25, RAB29, RAB35, RAB39A, RAB3A, RAB8A, RABIF, RAD23B, RAD51, RAD51B, RALGAPA1, RANBP17, RANGAP1, RAPGEF5, RARS1, RASA2, RASAL1, RASGRP1, RASGRP4, RASL10A, RBBP5, RBM19, RBMXL1, RBP7, RBX1, RCCD1, RDH11, RDH12, REN, REP15, RERG, REX1BD, RFPL1, RFX5, RGS17, RHBDD3, RHBDL2, RHBDL3, RHBG, RHOF, RHOT1, RHOV, RIC8A, RIIAD1, RINL, RIT1, RITA1, RMDN3, RMND1, RNF10, RNF135, RNF34, RNF7, RNFT2, RORC, RPAP1, RPL18A, RPL19, RPL23, RPL3, RPLP0, RPRD2, RPRML, RPS10, RPS10-NUDT3, RPS16, RPS19BP1, RPS27, RPTN, RPUSD2, RRAGC, RSAD1, RSPO1, RUSC1, RXFP4, RYR1, S100A1, S100A10, S100A11, S100A12, S100A13, S100A14, S100A16, S100A2, S100A3, S100A4, S100A5, S100A6, S100A7, S100A7A, S100A8, S100A9, SACK1F, SAMD14, SAMD4B, SARS2, SCGB1C1, SCNM1, SCRN2, SCRN3, SDS, SDSL, SEC23IP, SELENBP1, SELENOF, SEMA4A, SEMA4B, SEMA6C, SEPTIN10, SEPTIN3, SERTAD1, SERTAD3, SETD1B, SETDB1, SF3A3, SF3B4, SGCA, SGO2, SGSM3, SH3GLB1, SHANK2, SHC1, SHE, SHISA8, SHKBP1, SIGIRR, SIN3B, SIPA1L3, SIRT2, SIRT3, SIRT4, SKAP1, SKIDA1, SLC10A1, SLC25A12, SLC25A17, SLC25A21, SLC25A22, SLC25A33, SLC25A36, SLC25A44, SLC26A9, SLC27A1, SLC2A7, SLC35B1, SLC35E1, SLC35F2, SLC39A1, SLC39A9, SLC41A1, SLC45A3, SLC50A1, SLC5A5, SLC60A1, SLC6A18, SLC6A19, SLC6A4, SLC8B1, SLCO3A1, SLIT3, SLN, SMCO2, SMCO3, SMCP, SMG5, SMIM29, SMIM7, SMOC1, SNAPIN, SNF8, SNIP1, SNRPE, SNU13, SNX11, SNX27, SOWAHC, SOX13, SOX4, SP2, SP3, SP4, SP5, SP6, SP8, SP9, SPACA3, SPAG6, SPATA20, SPATS2L, SPDL1, SPINT1, SPINT2, SPOP, SPPL3, SPRED3, SPRING1, SPRR1B, SPRR2D, SPRR2F, SPRR2G, SPRR3, SPRR4, SPRR5, SPSB1, SPSB4, SPTBN4, SPTBN5, SREBF2, SRM, SRP14, SRRM4, SRSF5, SRSF9, SSBP4, SSH2, SSR2, SSTR1, ST13, ST8SIA2, STAC2, STK38L, STK40, STRADB, SUMO1, SUN2, SUPT5H, SUSD6, SUZ12, SV2A, SV2B, SYCN, SYNE1, SYNGR1, SYT11, SYT2, SYT8, TAB1, TAC4, TACC2, TACR3, TALDO1, TAOK1, TARDBP, TARS2, TBCK, TBKBP1, TBX21, TBX3, TBX5, TCF7L2, TCHH, TCHHL1, TCIRG1, TDRD1, TDRD10, TDRKH, TECTB, TEF, TEFM, TERT, TESC, TESMIN, TET2, TFDP2, TH, THBS1, THBS3, THEM4, THEM5, THOC5, THRAP3, TIAL1, TICRR, TIPE2, TLK1, TLX3, TM7SF3, TMCC2, TMEM120B, TMEM183A, TMEM196, TMEM201, TMEM221, TMEM229B, TMEM233, TMEM237, TMEM245, TMEM267, TMEM38A, TMEM59L, TMEM79, TMEM80, TMEM81, TMEM92, TMEM98, TMIGD1, TMOD4, TNFRSF13C, TNNI2, TNNT3, TNRC6B, TOB2, TOLLIP, TOMM22, TOMM7, TP53I13, TPCN1, TPCN2, TPM3, TPM4, TRAK2, TRAPPC3, TRIAP1, TRIB1, TRIM42, TRIM46, TRIP13, TRPC1, TRPM5, TSACC, TSLIG3C, TSPAN32, TSPAN4, TSSC4, TTC24, TTC9B, TTL, TTLL13, TTLL6, TUFT1, TWIST1, TYRO3, TYW5, UBA52, UBAP2L, UBE2Q1, UBE2T, UBE2Z, UBE4B, UBIAD1, UBQLN4, UNC119B, UNC13A, UNC45A, UNC93B1, UQCC2, UQCR10, USE1, USHBP1, UTP11, UTP6, VGLL3, VIP, VPS18, VPS33A, VPS33B, VPS45, VPS72, VTI1A, VTI1B, VWA2, WBP11, WBP2NL, WDR11, WDR87, WDR93, WFIKKN2, WIPF1, WWC1, XBP1, XPNPEP3, XRCC6, XRN1, XYLT2, YIF1B, YRDC, YY1AP1, ZBED6, ZBTB2, ZBTB35, ZBTB7B, ZC3H11A, ZC3H12A, ZC3H6, ZC3H7B, ZC3H8, ZDHHC11, ZDHHC6, ZFP30, ZFP36, ZFP36L1, ZFYVE19, ZFYVE26, ZKSCAN3, ZKSCAN4, ZKSCAN8, ZMAT5, ZNF165, ZNF184, ZNF195, ZNF207, ZNF345, ZNF383, ZNF391, ZNF420, ZNF462, ZNF527, ZNF540, ZNF568, ZNF569, ZNF570, ZNF571, ZNF573, ZNF585A, ZNF585B, ZNF654, ZNF687, ZNF710, ZNF774, ZNF780A, ZNF780B, ZNF790, ZNF793, ZNF829, ZNF850, ZNF875, ZNRF3, ZSCAN12, ZSCAN16, ZSCAN23, ZSCAN26, ZSCAN31, ZSCAN9
